Paper: PMC11886650
Gene lists read by software from the paper's tables and supplementary files (Rummagene). Names were converted to human gene symbols, whatever the organism studied; row order is not kept.

Column: ao4c11583_si_001.pdf-1-Receptor
Genes (19): ACKR3, CCR1, CCR2, CX3CR1, CXCR6, ACKR4, CXCR4, CCR9, CCR6, CCR8, CXCR2, CCR4, CCR3, CCR5, CCR10, CXCR5, XCR1, CCR7, CXCR1

Column: ao4c11583_si_001.pdf-1-Positive_control
Genes (17): CCL22, XCL2, CCL25, CCL3, CX3CL1, CXCL12, CCL20, CCL19, CXCL13, CCL2, CCL27, CXCL11, CCL5, CXCL16, CCL1, CCL13, CXCL8
